Gene lists read by software from the paper's tables and supplementary files (Rummagene). Names were converted to human gene symbols, whatever the organism studied; row order is not kept.

Genes (1335): ATXN2L PKDCC CAMKMT CEBPA LGALSL GJB2 GPR137C ESRP2 SPRR2F SLAMF9 SOAT1 CERS3 LCP2 FAM110A TASL GTSE1 PHLPP2 DNMT1 IGFBP2 ARRDC4 IGSF8 IL2RB MAST4 ATG16L2 CCSAP PTPRJ CARD14 RNF224 AKT1S1 TOGARAM1 LGALS9 RPS8 TRPT1 CDKN2D CHTF8 TPPP3 NOL3 GATA4 DAB2 COPS3 TGFA LRRCC1 APOBEC3G BARX2 ELOVL1 ANKRD49 GJB3 MYBL1 MTHFS KLK1 ASAP1 RAC1 NONO TMEM40 NGRN MED18 L3MBTL3 POLR2J FAM171B WDR81 BBS12 PTS CENPI BCL2L1 R3HDM4 USP3 CHERP WASF3 PRDX5 SPECC1 SPRR3 LMNB1 C7orf57 DDX24 TTC22 ATP6V1C1 HSP90AA1 RABEP1 ARF5 PIGO METTL16 FLII TREX2 ANKRD13A PARP11 DTL PGLYRP2 PRR9 SIGLEC9 COX10 NEK8 LY6G6C UBAC2 DCTN2 ANXA9 NCAPH FTH1 GPC4 USP18 DZIP1L MTTP S100A7A KLK11 SHTN1 APEX1 ANKRD22 SSPN CELSR2 ZNF618 ATG9B SLCO2B1 RNF225 B4GALT5 RPL6 TINCR SERPINB8 AIDA KIF14 GALM SAMD10 CPVL MXD1 CKMT1A GTF2B ATP6V0A1 INKA1 GJB5 TECR CBX1 CRCT1 GINS4 KLHL5 RABGEF1 FAM169A GCNT1 KLK12 RAB5B B4GALNT3 CELF5 OSBPL2 DHX9 RAMACL RPGRIP1L NTSR1 RPS3 IL36G APOBEC3F ENKUR FKBP1A PLXNC1 SHCBP1 USP11 SUCLG1 SMC4 XK SPRR2G KCP CHKA RUFY3 TIAM2 EPS8L1 RNF222 CNGA1 GLOD4 GLRX3 S100A11 TOM1 AGPAT2 STAT1 CPT1C ABHD17C SMCO2 CDC40 ARPC5L PRRG2 KLK13 B3GNT8 DPY19L4 ARPC3 SLC71A1 ALDH1B1 IL2RA FAM161B RNF39 NUDT8 INTS7 PIM1 SMIM24 UBL5 SCNN1D TBC1D1 FNDC11 ZNF431 SLC24A3 ERMAP NCBP3 ETHE1 S100A8 PLA2G7 MOSPD3 MTBP STAC GID8 FBRS MPZL2 RNF103 ZNF394 RPS16 COX6A1 VEZF1 FANCM NIBAN2 ATP8B2 PRKD3 FUT1 RPS25 F11R TRMT61B CYP2C9 ULK2 FCHSD1 EPN1 PHGDH GNB2 C1orf210 TAF8 MS4A7 FFAR2 DSC3 HSPD1 IL4I1 TMEM26 FNDC3A RHBDL2 PHF12 CDKN1A HPS6 CKMT1B YLPM1 MBOAT2 LRRC28 SLURP1 HPS3 AOAH RDH13 RMND5B GLB1L2 AKT1 SCO1 AHRR VGLL1 GDPD3 MDC1 TM7SF2 NSL1 VSIG4 MRPS28 B3GNT7 IL38 HVCN1 NUP153 STARD10 MIOS TBCCD1 DOCK3 TUBA4A FUT8 ATP5MC2 ZNF524 CBX5 TMEM54 CLDN17 BSN SIGLEC10 MTR CEP162 CSNK1E IL36A IGSF22 S100A10 NBPF9 SLC7A6OS ARPC1A NECAP1 GJD3 SMCHD1 CAMK1 VPS26B BFAR KCNJ5 MPZL3 RPL3 CWH43 SLC26A9 KLF8 CDS1 SDCBP EPB41L4B SDCCAG8 TCF12 SDC1 NEK9 PSMC1 RLIG1 GATA6 PRSS27 TLR3 TOLLIP METTL4 BTN2A1 ENDOU NACA WDFY2 LIN52 ARMC2 TMEM59 TLR1 RASAL1 SCEL SPINT1 PIK3C2B IER2 TMPRSS13 CYSRT1 CIBAR1 SIGLEC7 MVB12B CHIC2 POLK CYBB RELCH SPHK2 ZKSCAN8 CALHM6 DIAPH3 NR5A1 TMEM79 GALK1 POF1B DHCR24 SFTA2 DPH1 TPST1 MED9 INCA1 MAZ FAM25C NR1H3 FPR3 NUP160 SLC25A3 SLF2 DENND2C NCKAP5L GOLGA7B SRSF8 NUDCD1 NBN INO80C ZDHHC1 TUB PSORS1C2 DLGAP2 NAA20 FUT3 CERS4 CFB EML4 TOP3A OLFML3 TMEM268 CYP8B1 LCE3E MAP1S METRNL LASP1 IL36RN GIPR AFG2A MMP17 PRXL2A KIF18A TOP2A RBMX SIRT2 EBP EPHA1 EDDM13 PAIP2B NEDD9 POLR2J3 RAD51AP1 GNA15 PSMA6 BRAP HK3 TMEM191C SOWAHB FUBP1 TYRO3 GRHL1 RIOK3 MAB21L4 MBD2 SPTBN2 PCGF2 RTL8C HEBP2 LRRC25 TPX2 ST14 SMURF2 ALOX12B FAM25A TGM5 PI3 SLPI GGACT POC5 DEFB4B CENPV SRGAP2 S100A3 GNE NTN1 HOMER2 ATAD5 SLC52A3 MILR1 TACC2 FGF22 TSC22D4 HOXB3 ERBB2 DSG1 EBPL MAPKAP1 AP2B1 SH3GLB2 M6PR VSIG10L DLL1 LTBP2 SMARCA5 KRT17 ALKBH5 ENTPD2 S100A9 PRKDC ANXA11 SIX4 CLPX PPBP NRP1 SBSN MYCL CEP128 SLC44A2 WDHD1 KCNK6 OSTF1 FAAH2 RBBP8NL PTGES ALS2CL MPHOSPH9 LSS VSNL1 RNF208 LANCL3 ALOXE3 CD53 HMGN2 PFAS KCTD15 BUB1 DSC2 EML3 CNTLN H2BC8 KIF4A BBX YOD1 DUSP22 CYB5R2 NKPD1 KRT6B TNS1 MELK KAT5 LMNA CYP4F22 SDR9C7 ID1 SRBD1 HES5 CLIC3 SLC40A1 P2RY2 RAD54L ACOT2 SH3BGRL3 MCEE TMPRSS11A SACK1C TACC1 TMEM67 AGAP3 MTHFD1 EXOSC10 NLRX1 C1orf116 FOXO3B WDR6 PNMA1 PPL ACSS2 CRLF1 SLC35B2 TMEM125 DYNLL1 RBM12B KCMF1 PGLYRP4 COX6B1 PATZ1 CX3CL1 KCNE3 RPLP1 CD84 PMS1 ABHD5 LRRC1 NAIF1 RAB42 TMEM134 SNRNP48 TUBA1B RGS12 TLN1 DEK QSOX1 HACL2 PPIL4 DUOX1 SPRR2D ACTRT3 SERPINB13 SEPTIN11 SQSTM1 TMPRSS11F RAET1E PRKRA JUNB ZMYM3 SERF2 KAZALD1 TOX2 TMEM200A HAGH LARS2 KCNK10 BUB1B DLX5 HDAC5 LCE1F C1orf21 MYO1H DUOXA1 POPDC1 HAL C3AR1 RNPEPL1 BAIAP3 KCNQ5 CD72 ADAM15 B3GALNT1 CCL4 SNX33 HMGCS1 SLC34A3 LRIG1 ABI1 CTNNBIP1 GLTP GTF2H2C PNKD PTGER4 BRD9 RPLP0 HAVCR2 NUP88 TIAM1 GEMIN5 N4BP3 MTSS2 CASS4 SLC39A2 FNDC10 FADD TMPRSS11D VNN1 DNAJC10 NLN ATAD2 CES2 SNAP47 HELB C1RL UNC13D TAS1R3 ZNF600 MTA1 POU2F3 CHMP4B THTPA CCNE2 FCGR1A BRPF3 HYAL1 ZNF496 CNOT11 DTD1 ABTB3 RHBDF1 ELK1 PRPF8 ADGRL1 DNAL1 ZNF704 ZBTB10 FEM1B TMEM117 ARHGEF4 FHIP2B TGM7 SFN DENND10 BNIPL SAMD1 FBXO5 HNRNPU FKRP IRF5 SLC27A4 BSPRY ATP8B4 SMARCAL1 SMIM10L2B CHMP2A CCNA2 RPL5 SLCO4A1 S100A7 SLC7A7 MYH3 AIF1L LAIR1 ANKFY1 ELAC2 POLR1D CD300C C1QC VPS37B HASPIN IQCJ-SCHIP1 S100A16 SERTAD2 SDR16C5 DOK4 GPR161 CIMAP2 BRIP1 AZIN1 CTSS TEKT1 MSI2 CENPB MPDZ MOB2 IQGAP2 RPS27A FBXL22 RHOV ZDHHC18 SMPDL3A MFSD2B MSR1 ACAA2 TFAM SMARCA1 TNFSF13 RAB10 B3GNT4 SPINK7 VPS4B SST NECTIN4 MACO1 EFNA4 CYP2C19 TMEM176A TEAD3 ANKRD35 KRT6A FBXO25 PSD4 KPNB1 TGM1 SPRR1B SERPINB7 NCAPG NBEAL2 CBFA2T3 BRCA1 JUP AKAP10 SPINK5 CCDC102A DBI ARLN ZNF185 MGAT2 PRR5L LBH RPA1 RFC1 LCMT1 PLA2G4F TFEC SUCNR1 DYNLT3 RAMAC BICD2 TRIM7 RPS24 TRAPPC3 RBBP4 CD163 HSD17B1 SLC16A9 GNRHR SPOP EPHB2 DEFB4A MIS12 MAL CDH1 PGLYRP3 ARHGEF25 ZNF689 NEK1 GFOD2 CIP2A FCGR2A MT-ND1 SERPINB5 S1PR3 LGALS7B MS4A4A ACP2 NEK2 PLEKHM1 LENG9 STMP1 TLR4 FAM161A DERL2 ERCC6L CENPN NEIL3 SLAMF8 COXFA4L2 ARL4C C8orf74 SLFN11 REEP6 PLCXD1 MISP3 RGS9BP PMVK RCBTB1 SERTAD1 SGTB LMAN2L BDH1 CCNK STAP2 TNFSF4 GGT6 NPC1L1 CMTR1 CADM4 OVOL1 KIF24 ABCG4 MAP3K6 CCDC88B MMS22L TNNI3 ZBTB41 MTFP1 SMCR8 PPFIA3 CMYA5 ACP1 TBC1D20 NCOR1 RRAGC ABI2 CHST8 CAT PARD6G LRFN2 CHP1 AKTIP CSF1 ANXA1 RNASE2 CKAP5 CFAP46 RPL13A SLC13A4 XKR5 LRRC56 PPP1CB POLA1 C6orf132 MYBBP1A LIPG KRT78 CAMSAP3 ZDHHC12 WIPF1 REXO2 COMMD1 FDXR PCNX1 PRIM1 SPRR2E USP22 TRIP10 ULK3 PDZK1IP1 ELOVL5 TAGAP TGM2 IVL ZNF823 ETV2 RAB22A NFYA CENPQ CNFN DBF4B SHMT1 CMTM1 COG1 ADORA2B TYMS ZNF212 CYRIB THOC7 TTC21B EPS8 ESYT3 TXNDC12 SPRR1A MINDY1 IL1RN ZNF804A SLC43A2 BPIFC CCR1 EXPH5 CFAP418 DVL2 TRIM13 A2ML1 TMIE TMPRSS11B ATF2 GFM2 POFUT2 USH1G PRDX3 GIPC1 DZIP1 NSDHL DGKD HPS5 FAM89A BTN3A1 CD55 REPS2 LCE2B NCAPD2 TSPO SEMA3F TMEM120A ERBB3 FCGR3A CRB3 EPHB3 WDFY1 MED8 ZHX2 RCAN3 DMKN HNRNPA2B1 ZNF41 ACER1 MSMO1 ARHGEF10L TPRN VPS4A CFAP92 SPINK6 KCNK7 RTEL1 PIP5KL1 NEMP1 VASN SYT6 SRCIN1 ASPRV1 FBXO39 PLA2G4E EXO1 RPL7A TMEM45B ZNF286A EXD2 WFDC12 CNKSR3 TSLIG3C FANCA TMEM94 SERPINB2 BICDL2 DHRS1 DSTN AFAP1 SMUG1 KPRP NUDT18 RAB11A HIP1R KAZN TIMELESS PRSS8 SLC61A1 DRG2 WFDC1 TUBB2A C15orf62 DCSTAMP RAB44 RPS6KB2 SDCBP2 ENSA DNAJA1 NHLRC3 TMBIM1 PIK3AP1 FBXL14 RAD21 NAA80 S100A6 ANKRD40 RHCG C2CD4C BAG2 TBC1D31 CNKSR1 OTOP3 HOPX CD164L2 E2F5 SLC8A1 DSC1 UGCG HIGD1A SLC66A2 LCA5 SPRING1 LAP3 LILRB4 BTBD16 PHLDB3 BTN2A2 ASPH MVK CEP170 MXI1 MAPK3 TPRG1 PSENEN CLSPN TRANK1 TAF1A DHX33 CCDC88A AGPAT1 BBLN PRPS1 UBFD1 CSF1R MERTK RAB23 PCBP4 RAB39A LIPM ASPG TTC19 RIOX1 ETV1 TENT5B TP53INP2 NEK4 ZNF750 RHBG USP20 B3GALT4 ADAMDEC1 CREBL2 RPL32 MMAB CSTB TLE3 TRIM37 CCP110 UBB PIK3R1 MCM2 REEP4 CAPNS2 SLC10A6 SPSB1 RIMS3 RNF10 ATP6V1F NOP10 NUP43 SPAG5 TMEM182 KIAA0753 C2orf76 CNTROB RAI1 TRAPPC6B NR2F6 NEXN PITHD1 TUBB4B BLNK GIMAP2 FOXN1 DHX16 LMTK3 CDC5L ABTB1 FOXM1 CSTA FAP TMEM254 EXOC3 GCOM1 OTOP2 VSIG8 TMED3 RPL4 LYSMD4 ANXA2 SLC8A2 TOX ADGRD2 LIN7B STIL RALA GRIN1 UBA52 ENY2 LCE3D MDK PSMC3IP GRHL3 GEMIN4 DCUN1D3 CRADD ICAM1 DRC8 NECTIN1 SPPL3 WFDC5 TTC9 KIF18B SGCE ADAMTSL5 UNC93A AURKB PLPPR2 ANKMY2 TBX15 MIS18BP1 MSH6 SMYD4 PKP1 RGS18 VAMP8 ZNF385A NHEJ1 STK40 NVL SIRT7 LYPD3 NCCRP1 ELOF1 RECQL ITPKC CTNND1 RAB25 CDC42EP1 LDAF1 TSR1 LIPN ZNF878 EXOC6B DSG3 CBLC XAF1 ABCD4 C2CD2L RXYLT1 MEMO1 PEG10 ARSA TACSTD2 C1QB PELP1 NFIB CCL4L2 NSD2 PCNX4 EVPL PCDH1 RABGGTA CDCA7L SLC17A7 CEACAM19 AARS1 TTYH1 CCDC120 SCNN1B MCM4 DZIP3 CERS2 RAB43 ADRA1B LRRC75A PRMT5 MS4A6A ZNF827 GNS RAB29 CYSLTR2 SMIM5 S100A14 NRK KCTD21 RNF223 NOP2 CD80 KATNBL1 PYM1 PLCD1 ANO9 CRYBG2 CENPF RPL37 MAGIX STX19 ZBTB2 TPRG1L CD58 IZUMO1 MREG DHX32 MUC15 PTGER1 ORC3 SENP3 UPP1 EFR3A LAD1 SULT2B1 NUAK1 GPR15LG CFD ZBTB7B TP53BP1 BTN3A3 FIRRM CCDC171 LCE3A SH3PXD2A RPS7 ITSN2 SPRR2B TM4SF1 CYP2C18 ALDH3B2 APOBEC3D NUDT3 ITGA4 KIF20A MTNAP1 SPATA9 CTSO GPR34 NUP133 RAPGEFL1 FXR2 KNDC1 SPRR2A MAL2 RPL29 TMPRSS11E RHNO1 ABLIM1 YPEL3 EMC6 SNRNP35 HTR3A IDI1 USP13 IFIT2 HMGCR BEND6 C1QA LTA4H KRT16 ELP5 GEM GIMAP6 VPS33B STPG1 QTRT2 TBC1D9 RUNX1 S100A12 MVD PLEKHA1 TRIM29 MAPK13 PERP PTPRO LLGL2 ARL2BP SLC22A14 GJB6 DCAF7 FCER1G SH2B3 KMT5A ARRDC1 RAVER1 ECM1 PLEKHN1 ZSWIM7 TUT4 DAGLA CD300A EFNA3 HLTF EPB41L2 ASPM NEURL4 PTGER2 ILK SREK1IP1 DENND5A MYZAP IL36B TMEM184A PLSCR1 NAIP EIF2B4 NRTN SEC11C ZBTB7A MASP1 GPR135 IMPA2 TNRC18 PRIM2 TTC39A KLC2 RPL35 KRT80 ASTL PIMREG CARHSP1 SDS MYO5B PRIMPOL ZRANB3 RPTN C5orf15 FLCN VPS35L RARG PRADC1 SLC22A17 IPO9 FUT2 SC5D TPCN1 SLC8B1 DBNL ZBTB12 CITED4 AACS EIF2AK2 SPMAP2 SH3GL1 PARP1 MITF SNX24 PTK6 PARP3 APRT PLD1 KLK14
Column: aging-16-205964-s003.xlsx-cluster_C_diffSig-cluster_C_diffSig

Genes (465): RAB5B TCF12 CMYA5 CLDN17 TLR1 NAA80 HSPD1 ELP5 TAF1A TGM1 SLURP1 TACC1 TBC1D9 NCCRP1 PHGDH YLPM1 RPS3 DTD1 SDR9C7 SLCO2B1 ACER1 CHMP2A MTHFS RPL35 SLC40A1 TP53INP2 ZNF41 TBC1D31 CASS4 FAM161B GIMAP6 ATP5MC2 FUT2 STAT1 TMEM45B MYZAP NLRX1 SMCO2 POU2F3 PNKD IQGAP2 ZBTB7B GFOD2 TLN1 ALDH3B2 TTC22 TIAM1 TRAPPC3 RAI1 POLK BBX SPTBN2 BBLN CTSO CHP1 AURKB LIPN NSL1 WIPF1 UBA52 BTN3A1 TRPT1 PLA2G4F PKP1 CDKN1A ZBTB7A ARRDC4 C2orf76 GPR34 ABCD4 MYO5B PATZ1 EXOC6B SLC43A2 PLSCR1 APRT NCOR1 MTSS2 RPS8 POF1B SERTAD2 RPL4 DENND2C BRD9 PRSS8 PDZK1IP1 MRPS28 HPS5 SAMD1 EBP TNFSF13 ITSN2 DUOXA1 ZNF524 LCE3E SLC39A2 SIGLEC9 EXO1 CES2 ELOF1 NEK2 DCUN1D3 TOGARAM1 DBI TLR4 NONO C6orf132 TMPRSS11F GRHL3 SNAP47 LYPD3 SBSN SPINK5 CFB CRCT1 NEK4 SNRNP35 TOX CYSLTR2 GPR15LG TLR3 ZSWIM7 KAZN LCP2 FDXR LIPG RPS16 SPRR2E APEX1 COPS3 ABCG4 CWH43 MMAB MBOAT2 TRAPPC6B FBRS SPRR1B CYBB TSPO MITF PTPRJ VASN NR2F6 ZNF185 CCNK CARD14 GLOD4 ATP8B2 COMMD1 TMPRSS13 SPRR2B RAB43 CTSS SERPINB7 LENG9 SIRT7 LCE2B PRKDC BLNK OSBPL2 ANKRD22 PRDX5 RAD51AP1 IVL EFR3A RXYLT1 RAB39A ATP6V0A1 ATP8B4 RAB10 SCNN1B KRT80 NACA IL2RB PGLYRP3 TENT5B WDFY1 ARPC3 CD84 EPHB3 GNRHR MAB21L4 TAGAP RPLP0 SPAG5 EFNA4 IL36A SLC10A6 CERS3 WFDC5 NUP153 S100A12 CAT ARPC1A RHNO1 RNF222 CEACAM19 TNNI3 RBMX SLC26A9 IL36RN F11R ANKFY1 C1orf116 TBC1D20 LCE1F LCMT1 HNRNPA2B1 CDC40 SMIM24 CHTF8 BUB1 RPS25 PCDH1 KIF18B SMCR8 CBX1 PCNX1 GJB6 CENPV ZNF394 DSC1 TOM1 FEM1B RIMS3 MOB2 DAGLA CDKN2D ETV2 EXPH5 THOC7 IL2RA MPZL2 CHKA P2RY2 FNDC3A PIMREG RAVER1 MFSD2B USP22 A2ML1 TYMS TLE3 SLC71A1 TMEM120A GNS TGM5 BNIPL DOK4 S100A6 CRYBG2 CMTM1 RASAL1 SUCLG1 DERL2 ABI1 EVPL EMC6 BFAR PELP1 MACO1 ARHGEF10L RAB22A LIN7B RPL37 ZNF600 NUP43 GIMAP2 TPRN BTN3A3 RPL6 RPL5 CCR1 UNC93A SUCNR1 BPIFC CDS1 LASP1 PIK3R1 ITGA4 TPX2 MTA1 ATP6V1F PLD1 RPL7A RELCH GLRX3 TUBB2A SMPDL3A PRPF8 SERPINB13 ENY2 VSIG10L ENDOU BRPF3 QSOX1 RPL13A HOMER2 TFEC VPS35L RPS27A SLC35B2 LIPM TTC9 RNF225 CSF1R SACK1C FLII HSD17B1 SH3PXD2A RPS24 SNX33 DSC2 LRRCC1 ZNF827 JUP RAB23 TSLIG3C RNF223 NOL3 GJB2 EIF2AK2 HACL2 CREBL2 KRT16 NEK1 LCE3D RCAN3 MS4A7 NAIP AIDA ZNF704 TACC2 SERPINB8 PIK3C2B IL36B PSD4 COX6B1 CAMKMT TP53BP1 DSC3 RPL32 GCOM1 ENSA RPL3 DBF4B TMEM191C ARHGEF4 SH2B3 RPS7 S100A7 RPL29 NUDCD1 RGS18 DEFB4A DSG3 XAF1 CNTROB E2F5 FOXN1 BICD2 GRHL1 CDH1 CPVL USP18 ARPC5L ALOXE3 TNS1 FPR3 S100A7A MAST4 VPS4A TMEM79 ZRANB3 OVOL1 ZNF804A ACP1 CCDC120 LCE3A SERPINB5 SPRR2G ALOX12B TRIM29 EIF2B4 PLA2G4E CNFN UBL5 HMGCR SLC24A3 TMPRSS11D C3AR1 TTC19 ZBTB12 SENP3 CYP4F22 TRANK1 MTFP1 MASP1 DSG1 KLF8 WDR81 SLC8A1 POLR2J SLC25A3 PMS1 CSF1 PLEKHM1 KRT6A SMUG1 PGLYRP4 PPL PSENEN KCMF1 MINDY1 PRADC1 MED9 MXD1 CD53 RPLP1 CIBAR1 GLB1L2 PLXNC1 RHCG PHLPP2 NRP1 ABLIM1 GJD3 ZNF750 EBPL KCNK10 SLAMF8 RAD54L ESRP2 NHEJ1 RECQL CLPX PSMC3IP LTBP2 DYNLT3 VPS33B POLR1D CSNK1E ECM1 PLCD1 FTH1 TASL RAET1E DUOX1 COX6A1 NBEAL2 PYM1 DAB2 KPRP KRT6B ASAP1 POPDC1 NOP10 ARF5 MUC15 ZNF496 VPS4B MPZL3 SERF2 ICAM1 CELSR2
Column: aging-16-205964-s003.xlsx-intersectGenes-intersectGenes

Genes (193): MS4A2 IP6K3 P2RX7 ZNF366 XCR1 PEG3 CASP14 PLCD4 SPINK7 EREG SPRR1A CDA CRCT1 CLDN17 CXCL11 KLK5 RNASE7 S100A8 KRT78 BNIPL KRT19 SERPINB12 ACTC1 PDZK1IP1 COL6A6 LCE2B PLA2G4D SASH1 GPR15LG CLCA2 POF1B CPA3 KRTDAP PPP1R1B SLC28A3 RPS4Y1 ATP10B LCE3D LYPD3 MYH2 CYP4F22 PLA2G2F ALDH3B2 IVL SPINK6 PNLIPRP3 CRNN A2ML1 ALOXE3 CCR8 RIMS3 S100A7 LYPD5 SPRR1B ZNF185 KPLCE SPRR2G TRIML1 PSORS1C2 SLC5A1 TMPRSS11D PLA2G3 LCE1B LY6G6C ABCB11 ZNF770 SERPINB13 LAX1 ACER1 MAL AOX1 KLK6 MMRN1 ALOX12B SBSN POU3F1 SLC26A9 SERPINB3 GPC4 NRK CEACAM6 CPA4 CPEB4 CXCR1 KRT10 KRT8 THBS2 PNPLA1 MASP1 GJB2 HAL ATP12A S100A9 SLC6A14 CMKLR2 KRT80 SLC6A2 SPRR2B SERPINB7 KLK7 KRT6B UNC93A CLDN3 SCNN1B KRT1 GJB6 SAMD9 BBOX1 MYH7 PI3 ZNF831 RHCG SPINK5 SLC39A2 SLC22A3 CARD18 SDR9C7 GPR15 NEFM KRT37 FCRL5 FLG KRT75 SCEL AHNAK2 ABCA12 DSG1 SIGLEC6 CNFN FLRT3 SLAMF7 EPPK1 PNCK PPP2R2C KRT2 MYOM3 PGLYRP4 USP2 KRT16 TNNI3 HOXB13 MMP3 WFDC12 SERPINB4 GPR78 SULT2B1 PCDHGC3 DSG3 MUC15 MYBPC1 SLURP1 DSP GFRA1 PGLYRP3 SPTLC3 SLC18A2 RDH12 WFDC5 CNGB1 SACK1C TGM5 S100A7A GRHL3 RPTN NIPAL4 NLGN4X CRYBG3 SLC6A11 KCNK10 DSC2 TMEM45B CYP7B1 PPL KLK13 ARL14 RAET1E NR5A1 S100A12 CHI3L2 FABP4 KLK10 DSC1 CLCA4 PLA2G4F STEAP4 KLK12 FLG2 MALL PEG10 SPRR4 SACK1B TGM1 CCR4
Column: aging-16-205964-s004.xlsx-Uni_cox_gene_fc-Unnamed_1

Genes (19): PLA2G3 ALOX12B MASP1 SLC26A9 SCNN1B BNIPL A2ML1 SACK1C SASH1 TGM5 ZNF831 TMPRSS11D KRT80 LY6G6C SPINK5 GRHL3 MS4A2 ATP10B MUC15
Column: aging-16-205964-s005.pdf-0-gene

Paper: PMC11236326
